Paper: PMC4311429
Gene lists read by software from the paper's tables and supplementary files (Rummagene). Names were converted to human gene symbols, whatever the organism studied; row order is not kept.

Column: 13046_2014_Article_118.pdf-4-Gene
Genes (41): AIFM2 AIFM3 ANXA4 API5 APOE BCL6 BIK BIRC7 CARD10 CASP7 CBX4 CD28 CDKN1A CFL1 CUL4A CUL5 DAP3 DAPK1 DAPK2 DCC DEDD EEF1A2 EIF2AK3 ERN1 FAIM FAS GFRAL HSPA1B HTATIP2 MSH6 PIK3CA PMAIP1 PPP2CA PRKRA PRLR PRODH PTH SERPINB2 TESMIN TNFAIP3 XIAP

Column: 13046_2014_Article_118.pdf-5-CHEK2
Genes (17): BAG3 BCLAF1 BIRC3 BNIP3 CASP5 CFDP1 CFLAR CIDEC CYCS DDX20 DPF2 EDAR IKBIP MAPK8 MAPK8IP2 NLRP1 TNFRSF19

Column: 13046_2014_Article_118.pdf-7-Gene
Genes (29): ADRA1D ALOX12 ALOX15B BCL2L11 CD5 CRYAA FADD FASLG GRM4 IL10 INHA LCK NLRP2 NLRP3 NTF3 PAK5 PCBP4 PEA15 PIDD1 RARG S100B SERPINB9 SNCA SST TNFRSF18 TNFRSF1B TNFRSF8 TPD52L1 ZNF443
